Source: Rummagene, which extracts columns of genes from supplementary tables. Genes are given as human symbols even where the study used another organism, and not in the table's order.

Genes (49): ASAP1, BCL11B, BLM, CACNA1A, CACNA1C, CDK13, CHD2, CHD7, CHD8, CPA6, CREBBP, CTNNB1, CUX2, DYNC1H1, DYRK1A, EDA, GABRB2, GCH1, GNAI1, GRIN1, GRIN2A, GRIN3B, HUWE1, IRF2BPL, ITPR1, KCNC3, KDM1A, KDM3B, KMT2E, MECP2, MED12, MEIS2, MT-ATP6, MT-CO3, NALCN, NFIB, NSD1, OPHN1, PBX1, PGK1, PIK3R1, PTCHD1, RAI1, SHANK3, SLC16A2, SMARCA2, TAOK1, TCOF1, ZC4H2
Column: 13023_2024_3056_MOESM5_ESM.xlsx-All_variants-Unnamed_1

Genes (19): ASAP1, CDK13, CREBBP, DYNC1H1, EDA, GABRB2, GNAI1, GRIN1, HUWE1, ITPR1, KCNC3, KDM3B, MED12, NALCN, PGK1, PIK3R1, SMARCA2, TAOK1, ZGRF1
Column: 13023_2024_3056_MOESM5_ESM.xlsx-Missense-Unnamed_1

Genes (24): BCL11B, BLM, CACNA1A, CHD2, CHD7, CHD8, CTNNB1, CUX2, DYRK1A, GCH1, GRIN3B, IRF2BPL, KMT2E, MECP2, MEIS2, NALCN, NFIB, NSD1, OPHN1, PBX1, RAI1, SHANK3, SLC16A2, TCOF1
Column: 13023_2024_3056_MOESM5_ESM.xlsx-Truncating-Unnamed_1

Paper: PMC10845791
